Paper: PMC3017630
Source: Rummagene, which extracts columns of genes from supplementary tables. Genes are given as human symbols even where the study used another organism, and not in the table's order.

Column: v1.xml-Table_1-Gene
Genes (18): APMAP, ARSA, BCAN, CTSA, CTSD, EGFR, GAA, GGH, GLB1, HEXA, LAMP2, LGALS3BP, NAGA, P4HA1, PLOD1, PSAP, PTPRZ1, TNC
